Paper: PMC10611586
Source: Rummagene, which extracts columns of genes from supplementary tables. Genes are given as human symbols even where the study used another organism, and not in the table's order.

Column: 41589_2023_1388_MOESM14_ESM.xlsx-Fig_3d-Unnamed_0
Caption: Numerical source data
Genes (33): BAP1 CYLD JOSD1 JOSD2 OTUB1 OTUB2 OTUD1 OTUD3 OTUD6A OTUD6B STAMBPL1 UCHL1 UCHL3 UCHL5 USP11 USP15 USP16 USP17L2 USP19 USP2 USP20 USP21 USP25 USP28 USP30 USP35 USP36 USP4 USP45 USP5 USP6 USP7 USP8
